Paper: PMC12129841
Source: Rummagene, which extracts columns of genes from supplementary tables. Genes are given as human symbols even where the study used another organism, and not in the table's order.

Column: 10875_2025_1896_MOESM1_ESM.pdf-0-ABI3
Genes (32): ALPK1, ADRB2, AIM2, ADA2, ACKR1, ACD, APOC3, ADAR, ARHGEF1, ACP5, APP, ALPI, APOC2, ADAM17, ALOX5, AGA, ATP6AP1, ALG13, AK2, AP3B1, APOL1, ADA, AP3D1, ACTB, ARPC1B, AP1S3, ATM, APOA1, APOA2, AICDA, AIRE, B2M

Column: 10875_2025_1896_MOESM1_ESM.pdf-0-BACH2
Genes (31): C3, C4BPB, BTK, C1S, CA2, C7, BLNK, C5, CARD11, C9, C8G, C8A, C2, C4B, BRIP1, BCL11B, C4BPA, BANK1, C6, C1R, BLM, BRCA1, C1QB, C8B, BLOC1S6, BLK, C1QA, C1QC, BRCA2, BCL10, BPIFA1

Column: 10875_2025_1896_MOESM1_ESM.pdf-0-CARD14
Genes (32): CCL3, CD209, CD3D, CASP10, CD48, CASP8, CD4, CCL11, CCL8, CARD8, CD40LG, CD79B, CD40, CD247, CD3E, CCBE1, CD59, CARMIL2, CD70, CD46, CCR5, CD55, CASP1, CARD9, CD27, CCL2, CAVIN1, CD19, CD244, CD28, CD79A, CD3G

Column: 10875_2025_1896_MOESM1_ESM.pdf-0-CD81
Genes (32): CIITA, CDC42, CLCN7, CDH17, CFHR3, CGAS, CLEC7A, CHUK, CHD7, COLEC11, COPA, CDCA7, CFHR2, CLEC4D, CEBPE, CLEC4M, CNBP, CFI, CDKN2B, CEBPG, CFHR4, CIB1, CFHR1, COL7A1, CFD, CFHR5, CFP, CLEC6A, CD8A, CFH, CFTR, CLPB

Column: 10875_2025_1896_MOESM1_ESM.pdf-0-CORO1A
Genes (32): CXCR1, DNASE2, CTSC, CXCR4, CSF2RA, DEF6, CXCL12, RIGI, CTPS1, DIPK2B, DNAJC21, DDX41, DCLRE1B, DNASE1L3, CSF1R, CSF3R, CST3, CYBA, DDX11, CTC1, DKC1, CREBBP, CTNNBL1, CYBC1, CSF2RB, CTLA4, DCLRE1C, DNASE1, CR2, CYBB, DHFR, DBR1

Column: 10875_2025_1896_MOESM1_ESM.pdf-0-DNMT3B
Genes (32): DPP10, ERCC3, DOCK2, DOCK8, EXTL3, FAS, ELANE, ERAP1, EPG5, EFL1, FANCE, ELF4, ERCC4, FANCL, ERCC2, FASLG, FAT4, FADD, FANCI, FANCC, EPCAM, FANCB, ERCC6L2, ERBIN, FANCG, DPP4, FANCA, FANCM, DSG1, FANCD2, FANCF, F12

Column: 10875_2025_1896_MOESM1_ESM.pdf-0-FBF1
Genes (32): FERMT3, GATA2, GAD1, G6PC1, FGA, FCN3, FUT2, FCHO1, G6PD, FCGR3B, FPR3, FCGR2B, FERMT1, FNIP1, FOXN1, FOXM1, GATA1, FCGR3A, GIMAP5, FAAP24, FCGR2A, FPR2, FCGRT, FOXP3, FPR1, FCER1G, FCGR1A, G6PC3, GATA3, GFI1, FBRS, FLG

Column: 10875_2025_1896_MOESM1_ESM.pdf-0-GIMAP6
Genes (32): HNMT, GTF2H5, HYOU1, GSN, ICOSLG, IFIH1, IFI16, GJC2, HLA-B, HPS4, IFNG, IFNAR2, HMOX1, HAVCR2, HELLS, GRHL2, GINS1, IBTK, HLA-C, IFNAR1, GUCY2C, IFITM3, HTR1A, HAX1, HLA-DQB1, IFNGR1, ICOS, HPS6, IFNGR2, HPS1, HTRA2, HLA-DRB1

Column: 10875_2025_1896_MOESM1_ESM.pdf-0-IFNL3
Genes (26): IL12A, IKBKE, IL2, IL12RB2, IL12B, IL17RA, IL13, IFNL4, IL10RA, IL10RB, IL18, IL18BP, IKZF1, IL17RB, IL21, IKZF3, IL17RC, IL20RA, IGLL1, IKBKG, IKBKB, IL17A, IL12RB1, IL17F, IL10, IL1RN

Column: 10875_2025_1896_MOESM1_ESM.pdf-0-IL21R
Genes (32): ITPKB, IL23A, IRF2BP2, IL6ST, IRAK4, ITCH, IL36RN, IL2RG, IRF7, IL6, IVNS1ABP, IL2RA, IRF3, INSR, IL22, IL4R, IRF8, ITGB2, ISG15, ITK, IL23R, IRF4, IL6R, IRF5, ITGAM, IL31RA, IRAK1, INO80, IL2RB, IRF9, IL7, IL7R

Column: 10875_2025_1896_MOESM1_ESM.pdf-0-JAGN1
Genes (32): MALT1, KDM6A, MAN2B2, LRRC8A, MAP3K14, KIR3DL1, KMT2D, LRBA, MAGT1, KMT2A, LPIN2, KRAS, LYZ, LIG4, LYST, JAK1, MAL2, MANBA, LAMTOR2, LACC1, JAK3, LTBP3, MAD2L2, LIG1, MAL, JAK2, LDLR, MAN2B1, LTA, LTBR, LCK, LAT

Column: 10875_2025_1896_MOESM1_ESM.pdf-0-MAP3K7
Genes (32): MAVS, MR1, MSH6, MASP2, MCM4, MC2R, MRTFA, MEFV, MRE11, MICA, MYO5B, MX1, MOGS, MTHFD1, MAPK8, MVK, MBL2, MYSM1, MTPAP, MASP1, MYO5A, MSH5, NBAS, MPO, MCM10, MED13L, MSN, MS4A1, MLPH, MST1, MYD88, MPI

Column: 10875_2025_1896_MOESM1_ESM.pdf-0-NBN
Genes (32): NFKB2, NOS2, OSTM1, NLRP2, NHP2, NFKBIA, NCF4, NLRP1, NCF2, NCKAP1L, NKX2-5, ODC1, NSMCE3, NLRC3, NOD2, NLRP12, ORAI1, NRAS, NLRC4, NLRP7, NCSTN, NFKB1, NFKBIL1, NFE2L2, NFKBID, OAS1, NLRP3, OSMR, NOP10, NCF1, NHEJ1, NFAT5

Column: 10875_2025_1896_MOESM1_ESM.pdf-0-OTULIN
Genes (32): POLR3A, PAX1, POLA1, PIK3R1, POLE2, PAX5, PCCA, PDCD1, PBX1, POLD1, POLD2, POLR3E, PALB2, PGM3, PMS2, PNP, PMM2, PIK3CD, POLR3C, PLA2G7, PARP1, PIK3CG, PLCG2, PIGA, PADI4, POLE, PARN, PLG, PLEKHM1, PCCB, PHF11, PEPD

Column: 10875_2025_1896_MOESM1_ESM.pdf-1-POLR3F
Genes (32): PSENEN, RAB27A, RAG1, PRF1, PTPN22, PRKDC, PTPN2, PTPRC, RAD51, PSMB10, PTCRA, RAC2, RANBP2, RBCK1, RC3H1, PRKCD, RAG2, PSMB8, POT1, PSMB9, PSTPIP1, RASGRP2, PSEN1, PTEN, RASGRP1, PSMB4, RAD51C, POMP, PRPS1, PYCARD, PSMA3, PSMG2

Column: 10875_2025_1896_MOESM1_ESM.pdf-1-RECQL4
Genes (30): SCGB1A1, RFXAP, RIPK3, RET, RELB, RFWD3, SART3, RNASEH2A, SCGB3A2, RFX5, RTEL1, RFXANK, SAMD3, RIPK1, SAMD9, SBDS, RNF168, REL, RPSA, RNASEH2B, RELN, RSPH9, RHOH, RNF31, SAMD9L, SCIMP, RELA, RORC, RNASEH2C, SAMHD1

Column: 10875_2025_1896_MOESM1_ESM.pdf-1-SEC61A1
Genes (30): SLX4, SPINK5, SP110, SLC46A1, SMARCAL1, SERPING1, SH2B3, SLC39A4, SOCS1, SLC22A4, SH3BP5, SH2D1A, SERAC1, SKIC2, SLC37A4, SGPL1, SH3KBP1, SMARCD2, SNX10, SLC7A7, SOCS4, SLC35A1, SLC35C1, SH3BP2, SELPLG, SLC39A7, SLC13A4, SEMA3E, SPPL2A, SLC29A3

Column: 10875_2025_1896_MOESM1_ESM.pdf-1-SRP54
Genes (30): TFRC, TAP1, TCIRG1, TAPBP, TBX21, TGFBR1, STIM1, STAT2, TERT, TCN2, STK4, STAT5B, STAT1, TAP2, STING1, STX11, TBX1, TBK1, STAT3, TGFB1, TGFBR2, TANK, STXBP2, TET2, TCF3, STAT5A, STN1, SRP72, STAT4, STAT6

Column: 10875_2025_1896_MOESM1_ESM.pdf-1-THBD
Genes (32): TP53, TNFSF13, TLR9, TICAM1, TPP2, TINF2, TLR8, TMC6, TRAF3, TNIP1, TNFSF13B, TNF, TNFAIP3, TIRAP, NCOR2, TLR2, TLR5, TLR4, TNFRSF4, TOP2B, TNFRSF9, TLR7, TLR3, TOM1, TMC8, TNFSF12, TNFRSF11A, TNFSF11, TNFRSF13B, TNFRSF1A, TNFRSF13C, TPP1

Column: 10875_2025_1896_MOESM1_ESM.pdf-1-TRAF3IP2
Genes (32): UPB1, TSPAN14, XRCC2, USP18, XIAP, WDR1, UNG, UBA1, TRIM22, UNC93B1, TRAF6, UNC13D, WRAP53, USB1, VPS45, UBE2T, VAV1, TTC7A, SKIC3, WIPF1, TUBGCP3, WAS, VPS13B, TRNT1, TRIM69, TTR, UNC119, TREX1, ZAP70, XRCC6, TYK2, WDR5
